Paper: PMC12706077 (part 2 of 2)
Source: Rummagene, which extracts columns of genes from supplementary tables. Genes are given as human symbols even where the study used another organism, and not in the table's order.

Column: 44318_2025_598_MOESM21_ESM.xlsx-Dataset_EV19-hKidney_TPP-PISA-Genes
Genes (843): AAGAB AARSD1 ABCF3 ABI3 ABLIM2 ABO ACAP2 ACBD6 ACE ACLY ACP5 ACTN2 ADAM9 ADAMTSL1 ADI1 ADPGK AFG3L2 AGA AGXT AHCYL2 AHSG AIMP2 AKR7A2 AKR7A3 ALG13 ALPL AMDHD2 AMN ANKFY1 ANKIB1 ANKLE2 ANKMY2 ANO8 ANP32B AP1S1 AP2S1 APBB1 APMAP APOC2 APOD ARFGEF1 ARHGAP45 ARHGAP5 ARHGEF2 ARIH1 ARL1 ARNT ARRB2 ARSA ARSB ART3 ASGR2 ATG2B ATG4B ATG5 ATL3 ATP5IF1 ATP5ME ATP5MG ATP5MJ ATP5PB ATP6V0A1 ATP6V0A4 ATP6V0D2 ATP6V1C2 AUP1 BABAM2 BAG5 BAP1 BCKDHB BCKDK BDH1 BDP1 BLTP3A BMPR2 BNIP2 BNIP3L BPHL BZW2 C14orf119 C19orf12 C1QTNF5 C1S C1orf174 C2 C4B_2 C5orf22 CA13 CALCA CAMK2D CAMLG CAPN5 CARNMT1 CASP14 CASP4 CBR4 CCDC12 CCDC149 CCDC25 CCDC28A CCDC47 CCDC51 CCDC8 CCDC85C CCL18 CCND3 CD14 CD163 CD248 CD46 CDC40 CDC42 CDC42BPA CDC42EP1 CDK12 CDKN2C CDS2 CELSR2 CEP41 CEP76 CETN3 CFD CHD1 CHD8 CHMP1B CHUK CIB1 CKS1B CLPB CLPS CLSTN1 CLTA CLTB CLTCL1 CLTRN CLU CMC1 CMC4 CNBP CNKSR1 CNKSR3 CNNM3 CNPY4 CNTNAP2 COL3A1 COMMD7 COPRS COPS7B COQ3 COQ7 COX5A CPNE1 CPSF7 CPT1A CRB2 CRBN CREB1 CREG1 CRIP1 CROT CRPPA CSK CSNK1A1 CSPP1 CSRP2 CST6 CSTB CTSG CTSO CTSS CTTNBP2 CWC15 CWC27 CXADR CXXC1 CYB5B CYB5R3 CYC1 CYP4A11 CYTH2 DCAF1 DCAF11 DCD DCTD DCTN3 DCTN5 DCUN1D3 DDO DDX1 DDX18 DDX27 DENR DERPC DES DHRS1 DHX8 DLC1 DLGAP2 DNAJB12 DNAJC11 DNAJC13 DNAJC17 DNAJC21 DOCK1 DPF2 DPH7 DR1 DTNB DUSP23 DVL2 EAF1 ECE1 ECM1 EFNA1 EFNA5 EIF1AX EIF2AK2 EIF2AK4 EIF2B5 EIF2S2 EIF3E EIF3F EIF3M EIF4E EIF4E2 EIF4EBP2 EIPR1 ELAC1 ELF1 ELOA ELP5 ENO2 ENPP1 ENPP3 ENY2 EP400 EPM2AIP1 ERLIN2 ERRFI1 ESPN ESS2 ETHE1 EXOSC4 EYA3 F11 F13B FABP1 FABP7 FAM162A FAM177A1 FAM234A FAM50B FAS FBL FBN1 FBXL17 FBXO4 FBXW9 FERMT3 FHL3 FHOD1 FLYWCH2 FMC1 FMN2 FMO1 FOSL2 FOXO3 FZD6 GABARAPL2 GALNT11 GAMT GAP43 GBE1 GCG GFM1 GIMAP8 GLIPR2 GLO1 GMPR2 GNA13 GNAI1 GNB1L GNG11 GNG5 GOLIM4 GON4L GPSM1 GPX1 GSTA1 GSTA2 GSTA4 GSTZ1 GUSB H1-0 H1-4 H4C4 HACD3 HAPLN1 HDAC7 HECTD3 HELZ HLA-DPB1 HLA-DRB5 HMG20A HMGN2 HMGN3 HMGXB4 HSD17B11 HSPA2 HTRA1 HYCC2 IDNK IFI30 IFT22 IFT43 IFT46 IGSF8 IL6ST IMPDH1 INHBE INTS1 IQSEC2 IRF2 IRF2BP1 IRF5 ISY1 ITGB7 ITIH3 ITPKB JAM3 JPT1 JUNB KANSL1 KATNBL1 KBTBD7 KCMF1 KCTD1 KCTD21 KIF16B KLK3 KLK6 KMT2A KPNA2 KRT77 KRT9 LAGE3 LANCL2 LARS1 LGALS4 LIMS1 LIN54 LIPE LMCD1 LMF2 LNPK LPL LRATD2 LRRC20 LRRC57 LSM8 LTBP1 LTV1 LUC7L LUC7L2 LUC7L3 LYAR LYPLA2 LYRM2 LYVE1 LYZ MACO1 MACROD1 MACROH2A2 MAGI2 MAOB MAP2K1 MAP3K5 MAP4K4 MARS1 MAT1A MAU2 MBNL1 MCRIP1 MED21 MED30 MEF2D MEIS1 METTL14 MFAP4 MGARP MIOX MLST8 MMAA MMP24OS MNMIP1 MOGS MON2 MPC2 MRPL17 MRPL19 MRPL38 MRPL43 MRPL53 MRPL54 MRPL55 MRPS16 MRPS18B MRPS26 MRPS27 MRPS30 MSH6 MT-CO2 MTCH2 MTHFS MTPN MTSS2 MUC1 MYBBP1A MYD88 MYL6B MYO1B MYO7B MYO9A NAA25 NAA30 NAA38 NABP2 NAT10 NAT8 NCOA4 NDUFA10 NDUFA13 NDUFA9 NDUFAB1 NDUFB4 NDUFC1 NEBL NEK1 NELFCD NFKBIA NFKBIB NFRKB NFYB NGLY1 NHLRC2 NINL NIPSNAP2 NIPSNAP3B NLRX1 NMT2 NNMT NOL12 NOL4L NOP14 NOPCHAP1 NOXA1 NUDT12 NUDT14 NUDT21 NUDT4B OAF OARD1 OCIAD1 OGDHL OLFML3 OS9 OSBPL10 OSCP1 OTUD6B OVCA2 OXLD1 P3H1 PACSIN3 PAGR1 PAM16 PAPPA2 PARG PBX3 PCLO PCOLCE PDCL PDE1C PDF PDHB PDK2 PDP1 PDS5B PDZK1IP1 PER1 PEX1 PFAS PFDN5 PGLYRP1 PHACTR2 PHB1 PHB2 PHC3 PHF2 PHF8 PHPT1 PHYH PIK3CA PIK3CB PIP PIP4K2B PIP5K1A PISD PKN1 PKN2 PKNOX1 PLA2G1B PLA2G4A PLCB1 PLCG2 PLCXD3 PLD2 PLPP1 PLPP6 POLR2G PPHLN1 PPM1H PPP1CA PPP2R5D PPP3CA PPP3CB PRDM16 PRH1 PRKAR2B PRKDC PRMT3 PRNP PROCR PROM2 PRPF18 PRPF31 PRPF4 PRPF8 PRTN3 PRXL2A PSMD10 PSMG1 PTH1R PTMS PTP4A1 PTP4A2 PTPRO PXK PYCR3 QPRT QRICH1 RAB27A RAB32 RAB3IL1 RAB8B RABAC1 RABEPK RABGGTB RAC1 RACK1 RAD21 RALBP1 RAN RAPGEF1 RARS1 RASAL2 RASSF4 RBBP7 RBM19 RBM7 RBX1 RCC2 RDH13 REEP6 RETREG3 RFK RFTN1 RGL3 RGPD5 RGS10 RHPN2 RIMOC1 RIN3 RNASE1 RNASE6 RNF123 RNF14 RNF146 RNF31 ROBO1 RPL12 RPL21 RPL23 RPL3 RPL31 RPL34 RPL35 RPN1 RPN2 RPP25L RPP38 RPRD1A RPS15A RPS16 RPS20 RPS29 RPS3A RPS4X RPSA RRAGB RREB1 RRP15 RRS1 RSRC1 RTCA RUFY2 S100A4 S100A7 SAAL1 SAMHD1 SAR1B SBSN SCAMP1 SCAMP2 SCFD2 SCO2 SCOC SDC1 SDHAF4 SDR39U1 SELENOW SEMA4G SEMA6D SERAC1 SERPINA10 SERPINB8 SERPINE2 SETD2 SETDB1 SETX SF3A2 SF3B5 SF3B6 SFR1 SFRP1 SFSWAP SFXN2 SH3BP1 SHKBP1 SIGIRR SIKE1 SIN3B SLC12A1 SLC12A3 SLC12A6 SLC16A3 SLC22A11 SLC22A6 SLC23A1 SLC25A1 SLC25A10 SLC25A11 SLC25A13 SLC25A15 SLC25A24 SLC25A3 SLC25A4 SLC25A5 SLC27A2 SLC2A2 SLC2A9 SLC30A1 SLC30A9 SLC36A2 SLC39A10 SLC44A1 SLC44A4 SLC4A2 SLC5A10 SLMAP SMC1A SMC3 SMCO3 SMG6 SMIM8 SMNDC1 SNRPE SNRPF SNX15 SP3 SPA17 SPATA18 SPATS2 SPCS2 SPINDOC SPP2 SPTB SQOR SRBD1 SREBF2 SREK1 SRF SRGAP1 SRP54 SRXN1 SSBP3 SSH1 SSNA1 STAC2 STAG2 STAT6 STK25 STK39 STX17 STX1B STX5 SUCLG1 SULT1A1 SULT1C2 SUMO1 SUMO3 SYCP2 SYN3 TACO1 TACSTD2 TAF10 TAF2 TAF4 TANC2 TBC1D2 TCF12 TCTN3 TERF2 TEX264 TFIP11 TGFB1 TGOLN2 THBS3 THOC7 THYN1 TIA1 TIMM29 TIMM44 TIMM50 TIMM8A TIMM8B TIMMDC1 TLE5 TLR3 TM7SF3 TMA7 TMCO4 TMEM109 TMEM132E TMEM167A TMEM205 TMT1A TMT1B TMX2 TNK1 TNNC1 TNNT1 TOX4 TPP1 TPRKB TRAM1 TRAPPC5 TRIM24 TRIM47 TRIM56 TRIR TRMT112 TSC22D1 TSC22D2 TSLIG1 TSLIG3A TSPAN9 TSPYL5 TSSC4 TTC28 TUB TUBB6 TXN TXNL4B TYSND1 UBA6 UBE2E2 UBE2M UBE4A UBL3 UBXN2B UFM1 UFSP2 UGT1A9 UGT2B7 UGT3A1 UPP1 UQCR10 UQCRC2 UQCRQ USP3 USP43 USP6NL USP8 UVRAG VAPA VDAC1 VDAC2 VLDLR VMAC VPS29 VPS35L VPS37C VSNL1 WARS2 WDR1 WDR20 WDR26 WDR43 WDR5 WDR73 WDR89 WDR90 WFS1 WTAP XPO1 XYLB YIF1A YIF1B YKT6 YTHDC1 YWHAE YY1 ZC3H14 ZC3HC1 ZFAND2B ZFAND5 ZHX2 ZMAT2 ZMPSTE24 ZMYM3 ZMYND8 ZNHIT6 ZRANB2

Column: 44318_2025_598_MOESM22_ESM.xlsx-Dataset_EV20-KidnOrganoids_LHF1-Genes
Genes (922): A2M AAMDC ABCB6 ABI3 ABITRAM ACAP1 ACP3 ACR ACSM3 ACTC1 ACTN2 ACTN3 ADAM2 ADAMTS2 ADCY7 ADGRB2 ADGRG2 ADH6 AFAP1 AFF3 AGA AGT AHI1 AHR AIF1 AKNA AKR1C3 ALDH1L2 ALG3 ALKBH1 ALKBH6 ALX1 ALX3 ALX4 AMPD3 ANGEL1 ANGPTL6 ANKRD10 ANO4 ANXA1 AOC1 AP1M2 APBB2 APOBEC2 ARG2 ARHGDIB ARHGEF25 ARL2BP ARL5B ARMCX6 ASB7 ASNS ASNSD1 ASPHD2 ASPN ATF6 ATP1B1 ATP2A1 ATP6V0A4 AURKA AXIN2 B2M B3GALNT1 B3GALNT2 B4GAT1 BCAM BCAP29 BCL3 BLNK BMF BNIP3L BOK BRIP1 BSPRY BST2 BTBD9 BTN3A1 C14orf93 C18orf32 C1D C1RL C1orf116 C1orf174 C3 C6orf132 C6orf136 C8orf82 CA12 CA2 CA4 CALCRL CALHM5 CALU CAP2 CAPN6 CAPN7 CAPNS2 CAPRIN2 CAPS CASP8 CCBE1 CCDC120 CCDC136 CCDC18 CCDC80 CCDC88B CCN2 CCND3 CCNL1 CCPG1 CD151 CD200 CD44 CD59 CD82 CD99 CDC42SE2 CDH1 CDH13 CDH15 CDH16 CDH17 CDK2AP1 CDKN1A CDS1 CEBPB CEBPD CEBPG CELF2 CENPA CENPQ CENPVL3 CEP68 CES3 CGN CGNL1 CHL1 CHMP2B CHRD CHRDL1 CHST1 CISD1 CITED1 CITED2 CKAP2 CKAP2L CLDN1 CLDN3 CLHC1 CLIC5 CLMP CLN5 CLSPN CLTA CLTB CMTM4 CNBP CNKSR2 CNN1 CNTNAP1 COA4 COBLL1 COL11A1 COL19A1 COL1A1 COL1A2 COL21A1 COL2A1 COL3A1 COL4A1 COL7A1 COL8A1 COMTD1 COPRS COX19 COX6C COX7C COXFA4 CPM CRABP1 CRACR2B CRB2 CREB5 CRYM CSF1 CSRNP3 CSRP2 CTHRC1 CTNNBIP1 CTSH CTSO CUBN CXXC5 CYB5D2 CYP1B1 CYS1 DAB1 DACT2 DCX DDB2 DDC DDI2 DDX11 DDX19B DEDD DES DHCR7 DIPK1A DIRAS2 DMRT2 DMTN DNAJB5 DNAJB9 DNM3 DOLPP1 DPEP1 DPYS DTX3L DUS4L DUSP28 E2F1 E2F3 E2F6 EDIL3 EDNRB EEF1A2 EFCAB14 EGFL7 EGFLAM EHBP1L1 EID1 ELAVL2 ELN ELP5 ELSPBP1 EMX2 ENO3 EPCAM EPHX1 EPPK1 ERAP2 ERBB4 ERICH5 ERO1B ERVK3-1 ESRP1 ETV1 EYA2 FAAH2 FABP1 FADS3 FAM111B FAM114A1 FAM184B FAM20C FAM50B FAM89A FANCL FAR2 FAS FAT3 FBP1 FBXL17 FBXO2 FBXO5 FDFT1 FGF1 FGF8 FGFRL1 FHOD3 FIBIN FILIP1 FILIP1L FIRRM FKBP14 FLRT2 FMOD FOLR1 FOXC1 FOXC2 FOXP2 FOXRED2 FREM2 FRY FST GABARAPL2 GAL3ST1 GAL3ST3 GALNT10 GALNT14 GALNT17 GALNT2 GALNT3 GAP43 GAREM2 GAS7 GASK1B GATM GBP1 GDF10 GIPC2 GLB1L2 GLIPR2 GLIS1 GLIS2 GLRX GLYATL1 GLYCTK GMPR GNB5 GNG11 GNG2 GNG5 GPC3 GPNMB GPR108 GPR137B GPR155 GPR180 GRAMD1B GRB14 GREB1 GREM1 GRHL2 GRTP1 GTF3C6 GTSE1 GYG2 H1-2 H1-3 H2AC21 HCLS1 HERC5 HHAT HMGA2 HMGN2 HNF1B HOGA1 HOMER1 HOMER2 HOXD4 HOXD8 HOXD9 HPGD HPN HRC HROB HSD17B14 HSD3B7 HSPB2 HSPB6 HTRA3 ICAM1 ID1 ID2 IFI16 IFITM2 IFITM3 IFRD1 IGDCC3 IGF2 IGFBP2 IGFBP4 IGFBP5 IGFBPL1 IGSF1 IL4I1 INA INHBE INIP INO80E INPP5K IRF9 IRX5 ISCA1 ISLR ITGA2 ITGA3 ITGB3 ITGB3BP ITIH5 ITM2A ITPR3 JADE2 JAG1 JAK3 JAM2 JCAD JUNB KCNG1 KCNJ15 KCNMB4 KCTD17 KDF1 KDM4C KIAA1328 KIF12 KIF18A KIF18B KIF23 KIF3C KIRREL2 KIZ KLF16 KLHDC10 KLHL13 KLHL41 KLHL5 KRABD3 KRT7 LAD1 LAMA1 LAMA5 LAMB2 LAMP2 LBX1 LDLR LEF1 LGALS2 LGI1 LIN7B LINGO1 LIPC LIPG LLGL2 LMNA LMO3 LMOD1 LNX1 LOC102724197 LOX LOXL2 LOXL4 LRFN3 LRIG1 LRP12 LRRC17 LRRN1 LRRN4 LTBP1 LUM LY6H LYPD1 MAB21L2 MAFB MAN1C1 MAN2B2 MANBA MAP1A MAP2 MAP3K6 MAP7 MAPK6 MAST1 MATN2 MB MCM9 MDK MED21 MEF2D MEIS1 MEIS2 METRNL METTL18 MFAP2 MFAP4 MGAT4A MGLL MID2 MIF4GD MIMS2 MIS18BP1 MKRN1 MLLT6 MLX MME MOSPD3 MPPE1 MPPED2 MPV17 MPZL2 MRPL34 MRS2 MSMO1 MSTN MSX2 MTHFD2 MTRES1 MUC1 MUTYH MVP MYBPH MYH2 MYH3 MYH7 MYL1 MYL11 MYL4 MYO7B MYOM3 MYPN NAALADL2 NAPB NBEAL2 NBPF12 NCOA4 NDNF NEFH NEFL NEFM NELL2 NET1 NEXN NFIA NHERF2 NHS NOAZFP NOD1 NOP53 NOPCHAP1 NOVA2 NPC1L1 NPC2 NPHS1 NPR3 NPTX2 NPTXR NPW NQO1 NRIP2 NRK NTF3 NUAK1 NUDT18 NUMBL NXT2 OCLN OGN OLFM3 OLFML2B OMA1 ORMDL3 OSBPL3 OSR1 PAG1 PALMD PAMR1 PAPPA PARP12 PARP4 PARP9 PAX3 PAX8 PAX9 PBK PCDH1 PCDH10 PCDHB11 PCGF5 PCSK1 PCSK9 PDE1C PDE3B PDE6B PDIA5 PDLIM3 PDZD11 PDZK1 PDZRN4 PEA15 PEX13 PGAM2 PHACTR3 PHYHIPL PID1 PIMREG PITPNM2 PITX2 PKP3 PLA2G4F PLCB2 PLCL1 PLEKHA4 PLEKHA7 PLEKHF1 PLP1 PNKD POC1B PODN PODXL POLR1H POM121 PPL PPP1R14A PPP1R1A PPP1R1B PPP1R26 PPTC7 PRC1 PRICKLE3 PRKX PRODH PROS1 PROSER3 PRR11 PRR14 PRR16 PRR3 PRR36 PRR5L PRRX1 PRRX2 PRSS23 PTH1R PTN PTOV1 PTPN18 PTPRO PTPRU PXDC1 QTGAL RAB25 RAB31 RAB33A RAB3A RAB6B RACGAP1 RAD54B RARRES2 RASSF5 RBIS RBM18 RBM47 RBMX RBP7 RBPMS RCN3 REEP2 REEP6 RELB REV1 REV3L RFNG RGL3 RGS7 RHOQ RHOU RILPL2 RIMBP2 RIMS3 RIMS4 RMND5B RNF139 RNF168 RNF170 RNFT2 RPL26L1 RPL29 RPL37A RRAGA RTN1 RYBP S100A1 S100A10 S100A14 S100A4 S100B SACK1G SBSPON SCD5 SCIN SCNM1 SCUBE1 SCX SDF2L1 SDHAF1 SDHAF4 SDHC SELENOM SEMA3B SEMA3D SEMA5A SEMA6B SERPINB8 SERPINB9 SERPINE2 SERPINF1 SERPING1 SETBP1 SETD6 SFN SFRP1 SFRP2 SGMS1 SH2D5 SH3GL3 SH3TC1 SHANK2 SHD SHISA2 SIAE SIGIRR SIGMAR1 SIL1 SIM1 SKA3 SLC12A1 SLC19A3 SLC1A4 SLC20A1 SLC22A17 SLC27A2 SLC2A3 SLC35B4 SLC35H1 SLC38A1 SLC39A5 SLC3A2 SLC40A1 SLC41A1 SLC44A4 SLC4A10 SLC4A2 SLC4A4 SLC66A3 SLC7A11 SLC7A5 SLC7A6OS SLC7A8 SLIT2 SLITRK6 SLX4IP SMDT1 SMOC2 SMTNL2 SNCAIP SORBS1 SORCS2 SORL1 SOX10 SOX11 SOX9 SP140L SPARC SPATA2 SPATA33 SPINK1 SPRED1 SPTB SQOR SRF SRL SRPX2 SSNA1 ST14 ST6GALNAC5 STAMBPL1 STAT3 STING1 STK32C STK36 STK40 STRIP2 STX3 SULF1 SULF2 SULT1C2 SUMO2 SUSD2 SUSD5 SYN3 SYNPO SYT1 TACSTD2 TAGLN TAP1 TBX2 TBX3 TBXAS1 TCAIM TCEANC2 TCF4 TCF7L1 TCF7L2 TCP11L2 TENT4A TEP1 TFAP2A TGFB2 TGFBI TGFBR3 TGM2 TGM3 TGOLN2 THBS1 THBS3 THBS4 THUMPD2 TIMM10 TIMM8B TIMP1 TIMP2 TIMP3 TINAGL1 TJP3 TLNRD1 TLR3 TMA7 TMC4 TMCC3 TMCO4 TMED3 TMEFF1 TMEM119 TMEM120B TMEM147 TMEM167A TMEM179B TMEM204 TMEM35A TMEM35B TMEM41B TMEM72 TMEM87B TMEM9 TMEM97 TMF1 TMOD1 TMSB10 TNC TNK1 TNNC2 TNNT1 TNNT2 TOB2 TOMM7 TOP1MT TOX TP53I11 TPM4 TRAK1 TRAM2 TRIAP1 TRIM16 TRIM72 TRIML2 TRIQK TRMT2B TRPC6 TSKU TSPAN3 TSPAN5 TSR3 TTC12 TTC39A TTLL11 TUBB3 TUFT1 TWIST1 UBE2E2 UGT3A1 UGT8 UNC45B UNC5D URM1 USH1C USP21 USP53 VAT1L VEGFD VIL1 VIM VMAC VWA1 VWA2 WASHC3 WFDC2 WHRN WNT1 WNT11 XIRP1 XPNPEP2 YIF1A YIPF1 ZBED3 ZBED6 ZBTB9 ZC3H12A ZC3H8 ZCCHC7 ZCCHC9 ZDHHC3 ZDHHC6 ZIC3 ZNF133 ZNF142 ZNF146 ZNF185 ZNF22 ZNF264 ZNF267 ZNF302 ZNF331 ZNF397 ZNF420 ZNF428 ZNF430 ZNF436 ZNF500 ZNF564 ZNF566 ZNF691 ZNF696 ZNF703 ZNF776 ZNF785 ZNF792 ZNF84 ZNF892 ZSCAN23 ZSCAN26 ZSWIM1

Column: 44318_2025_598_MOESM29_ESM.pdf-6-VTN_453
Genes (22): ACTB APOE C1S CAVIN2 CFL1 CTBS EFEMP1 FERMT3 FLNA KRT14 KRT19 LCP1 MGP ORM1 PDIA3 PRG4 PRKACA PSMA1 SAA1 TAGLN2 TBXAS1 VCL

Column: 44318_2025_598_MOESM29_ESM.pdf-7-AHSG
Genes (19): A1BG APOA1 APOA4 C4A CFHR1 CP DBH FN1 KRT3 LAMP1 MCAM MMP2 PI16 PPBP PROZ SERPINF1 TMEM201 TTR VTN

Column: 44318_2025_598_MOESM29_ESM.pdf-7-F2
Genes (17): APOC1 CA1 CD5L CFHR1 DBH DHX29 FAH ILK KRT16 LAMP1 MCAM NCAM1 PI16 POSTN PROCR SPARC TTN

Column: 44318_2025_598_MOESM29_ESM.pdf-7-CACNA2D1
Genes (17): APOA4 BTD CHGA CHKB CP DBH DHX29 DSG2 KRT3 MCAM MINPP1 MMP2 PROZ SERPINF1 SIGLEC14 TTN TTR

Column: 44318_2025_598_MOESM29_ESM.pdf-7-DBH
Genes (18): ADAMTS13 ANPEP BTD CD5L CFHR1 CHKB CP DSG2 FAH HBD ICAM1 ICOSLG LAMC1 MCAM PCSK9 PROCR TGFBI TSKU

Column: 44318_2025_598_MOESM29_ESM.pdf-7-APOA4
Genes (17): APOA5 APOC1 BIN2 C4A CHKB CLEC3B ECM1 FN1 HBA1 ICOSLG ILK LAMP2 MINPP1 PI16 PLG PPBP PTPRS

Column: 44318_2025_598_MOESM29_ESM.pdf-7-KRT16
Genes (8): CA1 CHGA HBA1 ILK LAMC1 PPBP TSKU VWF

Column: 44318_2025_598_MOESM29_ESM.pdf-7-IGHV3-30
Genes (21): APOA5 BLVRB C4A CA1 CD5L CHKB CP DBH DHX29 DSC2 HBA1 HBD ICAM1 ICOSLG ILK MINPP1 PCSK9 PRDX2 TGFBI TMEM201 TSKU

Column: 44318_2025_598_MOESM29_ESM.pdf-7-APOA4_1
Genes (20): A1BG APOA1 APOA5 APOL1 BIN2 BTD C4A CAPNS1 CEACAM7 CHGA DSC2 HBA1 HBB HBD ICAM1 KRT3 PRDX2 PROCR PROZ SERPINF1

Column: 44318_2025_598_MOESM29_ESM.pdf-7-APOA4_2
Genes (21): APOA1 APOA5 APOL1 BTD DHX29 ECM1 GOLM1 GPLD1 ICAM1 ICOSLG KRT3 MCAM MEGF8 NCAM1 PEPD PPBP PRDX2 SLC4A1 TMEM201 TSKU TTN
